Paper: PMC9364610
Source: Rummagene, which extracts columns of genes from supplementary tables. Genes are given as human symbols even where the study used another organism, and not in the table's order.

Column: 12876_2022_Article_2459.nxml--Gene
Caption: between serum ALP levels and the expression of liver UPR genes. Tables 4 and **5**  Pearson correlation analysis of serum liver chemistries and hepatic inflammation gene expressionGeneCorrelated with ALTCD163FOXP3CCL2Correlated with ASTIFNGICAM1CD3DCD8ACorrelated with total bilirubin
Genes (18): HSPA5, PDIA6, MANF, MBNL2, MIS12, FICD, WARS1, PPP1R15A, HSPA13, ATF6, ATF3, HERPUD1, STT3A, DNAJB11, SEL1L, PON2, SEC23B, HYOU1

Column: 12876_2022_Article_2459.nxml--Inflammation
Genes (7): CD8A, ICAM1, IFNG, CD163, CD3D, FOXP3, CCL2
